Paper: PMC6378199
Gene lists read by software from the paper's tables and supplementary files (Rummagene). Names were converted to human gene symbols, whatever the organism studied; row order is not kept.

Column: JCMM-23-2268.nxml--Nearby_genes
Caption: on 25OHD levels and the standard errors are exacted from the recent study (Table **1**)  Characteristics of six genetic variants with vitamin D levelsGCNADSYN1/DHCR7CYP2R1CYP24A1AMDHD1SEC23A
Genes (5): AMDHD1, CYP24A1, CYP2R1, GC, SEC23A
